Paper: PMC3663207
Source: Rummagene, which extracts columns of genes from supplementary tables. Genes are given as human symbols even where the study used another organism, and not in the table's order.

Column: 10561_2012_Article_9315.nxml--Mammospheres
Caption: expression of lung and breast cancer stem cells we performed a microarray analysis (Fig. **3**)  Top tenfold change with highest and lowest expressionMoleculeTAF15CHORDC1FAM81APPP3R1SLC1A3CA2CBX5LMNB1TAF5LCCDC71
Genes (10): KLK11, ID1, S100A8, IFI27, CA2, GPX2, AKR1C3, S100P, AKR1C4, AKR1B10

Column: 10561_2012_Article_9315.nxml--Unnamed_2
Genes (9): CYP4B1, TM4SF1, DKK1, ANXA1, PGM5, TNFRSF11B, KLF6, KLF2, RASD1

Column: 10561_2012_Article_9315.nxml--Unnamed_4
Genes (10): CA9, REG3G, KRT19, CCN1, COXFA4L2, TSC22D3, NDRG1, POMC, MYOM1, GPER1

Column: 10561_2012_Article_9315.nxml--Unnamed_6
Genes (10): LMNB1, CCDC71, CBX5, PPP3R1, CA2, TAF5L, SLC1A3, FAM81A, TAF15, CHORDC1
